Gene lists read by software from the paper's tables and supplementary files (Rummagene). Names were converted to human gene symbols, whatever the organism studied; row order is not kept.

Genes (7): CCR6, CTLA4, REL, HLA-DRB1, HLA-DQA2, HLA-C, PTPN22
Column: oarrr-3-031.nxml--Reported_gene_s
Caption: Since the initial WTCCC GWAS, many additional GWAS have been carried out in RA.55,57,65–68 **Table 1**  Major independent RA GWAS from 2007 to presentMHCHLA-DRB1PTPN22TRAF1-C5TNFAIP3, OLIG3HLA-DQA1,HLA-DQA2RELCTLA4rs2736340rs881375CCR6

Paper: PMC5074784
